Paper: PMC8348869 (part 2 of 3)
Source: Rummagene, which extracts columns of genes from supplementary tables. Genes are given as human symbols even where the study used another organism, and not in the table's order.

Column: 12920_2021_1036_MOESM6_ESM.xlsx-Module_genes-gene
Caption: 1977 genes of gene expression profile data which expressed in GSE3**6**  Additional file 6: Table S5. The BP analysis of genes in the turquiose module and the blue module
Genes (1897): AARS2, AASDHPPT, AATF, ABCA6, ABCC1, ABCC5, ABCD3, ABCG2, ABHD10, ABI1, ABTB2, ACAA1, ACAA2, ACACB, ACAD9, ACADVL, ACAT1, ACE, ACE2, ACKR1, ACKR3, ACOT6, ACOT8, ACOX2, ACOX3, ACSL3, ACSS2, ACSS3, ACTA1, ACTB, ACTC1, ACTN1, ACTN2, ADAM11, ADAM19, ADAMTS9, ADAMTSL3, ADAMTSL4, ADAP2, ADCY3, ADCY4, ADCY6, ADGRD1, ADGRG1, ADH1A, ADHFE1, ADK, ADRB1, ADSS1, AEBP1, AEN, AFF3, AFF4, AGBL5, AGK, AGL, AGPAT2, AGRN, AGT, AGTPBP1, AGTR1, AGTR2, AGTRAP, AHNAK, AIF1, AIFM1, AIG1, AKR1C1, AKT1, ALAS1, ALDH1A3, ALDH2, ALDH5A1, ALDOA, ALDOC, ALOX5, ALOX5AP, ALPK2, ALPK3, ALPL, AMMECR1L, AMOTL1, AMY1C, ANGPTL1, ANGPTL5, ANKH, ANKMY2, ANKRD1, ANKRD13A, ANKRD34C, ANKRD6, ANKS6, ANO5, ANOS1, ANXA2, ANXA5, AP3M2, APBB2, APCDD1L, APOA1, APOBEC2, APOE, APOLD1, APOO, APP, AQP7, AQP9, AR, ARF3, ARHGAP1, ARHGAP24, ARHGDIA, ARHGDIB, ARHGEF12, ARHGEF17, ARHGEF18, ARHGEF2, ARHGEF9, ARID1B, ARID2, ARID5B, ARK2C, ARL1, ARL13B, ARMC7, ARPC1B, ARPC3, ARPC5L, ART3, ASAH1, ASB1, ASB15, ASB8, ATAD1, ATAD3A, ATF3, ATG2B, ATG3, ATL3, ATP13A2, ATP1A1, ATP1A2, ATP1A3, ATP1B1, ATP1B3, ATP23, ATP2A2, ATP2B4, ATP5F1A, ATP5IF1, ATP5MC1, ATP5MC2, ATP5PO, ATP6V0E2, ATP7A, ATP8B1, ATRNL1, ATXN7, ATXN7L1, AUTS2, AXL, AZGP1, AZIN1, B3GALNT1, B3GALNT2, B3GALT2, B3GAT3, B4GALNT3, BACE1, BAG1, BAG3, BAG5, BCAS2, BCAT2, BCKDHB, BCL11A, BCL2, BCL3, BCL6, BCO2, BCS1L, BDH1, BEX1, BICD1, BIRC3, BIRC5, BLMH, BLVRA, BLVRB, BMP10, BMP2K, BMP8A, BNIP3, BOC, BPGM, BRAF, BRD1, BRD3, BRSK1, BSCL2, BSG, BST2, BTBD7, BTG2, BUD31, C1QB, C1QC, C1QTNF1, C1R, C6, CA14, CA3, CA5B, CACNA1C, CACNA2D1, CACNA2D3, CACNB2, CACYBP, CALCOCO2, CALCRL, CALM2, CALR3, CALU, CAMK2A, CAMKK2, CANT1, CAP1, CAP2, CAPN1, CARS1, CARS2, CASP3, CASQ1, CAV3, CAVIN1, CBL, CBX6, CBX7, CCDC136, CCDC141, CCDC28A, CCDC6, CCDC9, CCL11, CCL2, CCN1, CCN2, CCND1, CCND2, CCNG2, CD14, CD163, CD209, CD248, CD2BP2, CD44, CD59, CD68, CD9, CD93, CDC42BPB, CDC42EP4, CDC50B, CDCA2, CDH11, CDK8, CDKN1A, CDKN1C, CDR2L, CEBPB, CEBPD, CEL, CENPA, CENPB, CEP68, CEP83, CERCAM, CFAP251, CFD, CHAF1A, CHCHD10, CHCHD7, CHD3, CHDH, CHGB, CHN1, CHPT1, CHRDL2, CHST3, CHST7, CHSY1, CHSY3, CIBAR1, CIC, CKAP4, CKB, CKM, CKMT2, CLCN3, CLCN4, CLGN, CLIC1, CLIC6, CLIP2, CLIP3, CLIP4, CLN3, CLSTN1, CLTRN, CMBL, CMIP, CMKLR1, CMTM7, CNN1, CNN3, CNPY4, CNTNAP3, COL12A1, COL14A1, COL16A1, COL18A1, COL21A1, COL27A1, COL4A1, COL4A2, COL5A2, COL6A2, COL6A3, COL7A1, COL8A1, COMMD3, COMP, COPA, COPS3, COPS5, COPS9, COPZ2, COQ2, COQ3, COQ6, COQ7, COQ9, CORIN, CORO1A, COX10, COX15, COX5A, COX6B1, COX8A, COXFA4L2, CPNE4, CPNE5, CPT1B, CREB3L2, CREBBP, CRIM1, CRIP2, CRISPLD2, CRLF1, CRYAB, CRYM, CSGALNACT2, CSRNP1, CSRP3, CTBS, CTDSP2, CTHRC1, CTNNA3, CTNNB1, CTSB, CTSC, CTSF, CTSG, CTSK, CTTNBP2NL, CUL7, CUX1, CXADR, CXCL2, CXCL8, CXCR4, CYB5A, CYB5D2, CYB5R3, CYBA, CYBB, CYC1, CYCS, CYFIP1, CYLD, CYP11B1, CYP11B2, CYP1B1, CYP2J2, CYP4B1, CYP4V2, CYS1, CYTH3, DAAM2, DAPK3, DAZAP2, DBN1, DBNDD2, DCBLD2, DCHS1, DCLK2, DCTD, DCTN1, DCUN1D2, DCUN1D3, DDIT3, DDIT4, DDOST, DDR1, DDX23, DDX42, DEAF1, DECR1, DELE1, DES, DGAT1, DGKH, DHX37, DHX38, DHX40, DHX8, DIAPH1, DICER1, DIO2, DIRAS1, DIRAS3, DIS3L, DIXDC1, DLD, DLG5, DLGAP4, DMPK, DNAJC19, DNAJC25, DNM1L, DNMBP, DOCK1, DOCK2, DOCK4, DOK5, DOK6, DOK7, DPF3, DPY19L2, DPYSL3, DPYSL4, DRC9, DSP, DTNBP1, DTWD2, DUS1L, DUS4L, DUSP1, DUSP16, DUSP23, DUSP26, DUSP28, DUSP5, DVL3, DYNC1LI2, DYRK1B, ECM2, EDC3, EDN1, EDN2, EDNRA, EFHC2, EFHD1, EGF, EGR1, EHD2, EHHADH, EHMT1, EIF2AK3, EIF3B, EIF3D, EIF3K, EIF4A1, EIF4ENIF1, EIF6, ELAC2, ELAPOR2, ELF1, ELK1, ELK3, ELL2, ELMO1, EMILIN1, EML3, EMP1, EMP3, ENAH, ENC1, ENDOG, ENO1, ENO3, ENOX2, ENTPD1, ENTPD6, EP300, EP400, EPHA3, EPM2AIP1, ERAL1, ERC1, ERG, ERMAP, ERRFI1, ESR1, ETFB, ETFDH, ETFRF1, ETNPPL, EVI5, EXOG, EXT1, EXT2, EXTL1, EZH1, F13A1, F2R, F2RL1, F2RL2, F8, FAH, FAHD1, FAHD2A, FAHD2B, FAM107A, FAM107B, FAM110B, FAM124B, FAM234A, FAP, FARP1, FARSB, FASN, FASTKD1, FASTKD2, FAT4, FBH1, FBN1, FBXL17, FBXL19, FBXL4, FBXO32, FBXO38, FBXO9, FBXW11, FBXW2, FBXW4, FBXW7, FCER1A, FCER1G, FCF1, FCGBP, FCGR2A, FCHSD2, FCN1, FCN3, FDX1, FEM1A, FEM1B, FES, FGD2, FGD5, FGF12, FGF18, FGF7, FGFBP2, FGR, FH, FHIT, FHL1, FHL2, FHOD3, FIBIN, FILIP1L, FKBP11, FKBP2, FKBP3, FKBP4, FKBP5, FKBP9, FLNB, FLNC, FMNL3, FMOD, FMR1, FN1, FNDC1, FOS, FOSB, FOXO1, FOXO4, FOXRED1, FOXS1, FPR1, FRK, FRMD3, FRMD5, FRY, FRZB, FSCN1, FSD2, FUNDC2, FXN, FYCO1, FYN, FZD2, G0S2, GAA, GAB2, GABRB1, GADD45A, GADD45B, GADD45G, GALK1, GALNT10, GALNT2, GARNL3, GAS7, GATA2, GATA4, GATA6, GATAD2A, GATAD2B, GATM, GCC1, GCDH, GCNT2, GCOM1, GDF10, GDF15, GFOD1, GFOD2, GFPT2, GINS2, GJA1, GJA3, GLA, GLB1, GLDN, GLG1, GLI3, GLRB, GNA15, GNAQ, GNPAT, GNPTG, GOLGA2, GOLGA3, GON4L, GOSR2, GOT1, GPC6, GPD1L, GPD2, GPI, GPNMB, GPR107, GPR155, GPR173, GPR183, GPR22, GPR34, GPR4, GPT, GRB10, GRB14, GRIA3, GRM1, GRPEL1, GSDMD, GSK3B, GSN, GSS, GSTM4, GTF2A1, GTF3C4, GTF3C6, GTPBP3, GTPBP8, GUCA1C, GZF1, H2AC25, H2AC6, HAAO, HACD2, HADHB, HAMP, HAPLN1, HAVCR2, HBEGF, HCK, HCLS1, HCN4, HCST, HDAC3, HDAC4, HDHD3, HECTD2, HEG1, HELZ, HEPH, HES6, HEY2, HEYL, HGS, HIBADH, HIGD1A, HIP1, HIPK1, HIPK2, HIVEP2, HJV, HLA-DPB1, HLA-DRB4, HLF, HMGB2, HMGN2, HMGN3, HMOX2, HOOK1, HOOK3, HOPX, HP1BP3, HPR, HRAS, HRC, HSD17B10, HSD17B4, HSDL1, HSDL2, HSPA2, HSPA6, HSPA8, HSPB3, HSPB7, HSPG2, HTRA1, HYAL2, ID1, ID3, IDH2, IDUA, IER3, IFI16, IFI30, IFIT1, IFIT2, IFITM1, IFITM2, IFITM3, IFT140, IFT54, IGF1, IGF1R, IGFBP1, IGFBP3, IGFBP4, IGFBP5, IGFBP7, IGSF5, IL13RA1, IL17D, IL18R1, IL33R, IL6, IMPACT, INCENP, INPP1, INPP4B, INPP5F, IP6K3, IPO5, IPO9, IQCE, IQGAP2, IRAK3, IRF6, IRX2, IRX3, IRX6, ISG20, ISG20L2, ISLR, ITGA10, ITGA5, ITGA9, ITGB1, ITGB1BP2, ITGB2, ITGB4, ITGB5, ITIH5, ITPR1, ITPR3, ITPRIPL2, IVNS1ABP, JAK2, JAM2, JCAD, JPH2, JUN, JUNB, KALRN, KANK2, KARS1, KATNIP, KCNA5, KCNAB1, KCNC4, KCNE4, KCNIP2, KCNJ2, KCNJ4, KCNJ8, KCNK12, KCNN3, KCNT1, KCTD11, KCTD17, KCTD20, KCTD7, KCTD9, KGD4, KIAA0753, KIAA1191, KIAA2013, KIDINS220, KIF13A, KIF13B, KIF21A, KIF3B, KIF3C, KIFBP, KLF10, KLF2, KLF4, KLF5, KLF6, KLHDC9, KLHL12, KLHL2, KLHL24, KLHL3, KLHL31, KLHL34, KLHL40, KLHL7, KRAS, KRT8, KYAT1, LACTB, LAD1, LAMA2, LAMB1, LAMP2, LAPTM4A, LAPTM4B, LAPTM5, LASP1, LBH, LCN6, LCP1, LDB1, LDB3, LDHA, LDHB, LDHD, LDLR, LEFTY2, LEP, LEPR, LGALS3, LHFPL2, LILRA5, LIMK2, LIN9, LIPG, LITAF, LMBR1, LMCD1, LMNA, LMOD2, LNP1, LNPK, LONP1, LOXL2, LPCAT3, LPCAT4, LRP10, LRP3, LRP5, LRRC2, LRRC32, LRRC39, LRRC41, LRRC49, LRRC8A, LRRFIP2, LRRK1, LRSAM1, LSM10, LSM12, LSM2, LTBP3, LTBP4, LTBR, LTO1, LUM, LY96, LYN, LYPLAL1, LYRM1, LYVE1, LYZ, LZTR1, MAFB, MAFK, MAGI1, MALL, MAML1, MAML2, MAML3, MAMLD1, MAN2A1, MAOB, MAP1A, MAP1B, MAP2, MAP2K1, MAP2K2, MAP2K5, MAP3K3, MAP3K6, MAP3K8, MAP4, MAP4K4, MAPK12, MAPK8IP3, MAPKAPK3, MAPRE2, MARCO, MARF1, MARK3, MARS2, MASP1, MAST2, MASTL, MATN2, MB, MBP, MCAM, MCCC2, MCM7, MCUB, MDFIC, MDH1, MDH2, ME3, MECP2, MED13L, MED25, MEF2C, MEIS1, MEIS2, MFAP4, MFF, MFGE8, MFN1, MFN2, MGP, MGST1, MIA2, MIB2, MICALL1, MIDN, MIF4GD, MITF, MKRN1, MLF1, MLH1, MLLT11, MLLT6, MLYCD, MME, MMP15, MMP2, MMP28, MMP3, MMRN2, MMUT, MOCS2, MON1B, MPI, MPP3, MPPED2, MPRIP, MRAS, MRPL1, MRPL16, MRPL3, MRPL35, MRPL38, MRPL44, MRPL50, MRPL52, MRPS14, MRPS18A, MRPS22, MRPS31, MRPS9, MRS2, MS4A6A, MS4A7, MSN, MSX1, MT1A, MT1E, MT1G, MT1M, MT1X, MT2A, MTA2, MTERF3, MTFP1, MTHFR, MTIF3, MTMR11, MTMR12, MTMR3, MTO1, MTRF1, MTRF1L, MTX2, MUC16, MUSTN1, MVP, MXD4, MXRA5, MYBPC1, MYBPC2, MYBPC3, MYBPH, MYC, MYH14, MYH6, MYH7, MYH7B, MYH9, MYL2, MYL3, MYL7, MYLK2, MYLK3, MYO1D, MYO1E, MYO6, MYOCD, MYOM1, MYORG, MYOT, MYOZ2, MYOZ3, MYPN, NAAA, NABP1, NACC2, NADK, NAGPA, NAMPT, NAP1L3, NARS2, NAV2, NAV3, NBPF10, NBPF20, NCAPD2, NCK2, NDC80, NDE1, NDFIP2, NDRG1, NDUFA10, NDUFA11, NDUFA12, NDUFA5, NDUFAB1, NDUFAF1, NDUFAF2, NDUFB3, NDUFB5, NDUFB6, NDUFC1, NDUFC2, NDUFS2, NDUFS6, NDUFS8, NDUFV1, NDUFV2, NDUFV3, NEBL, NEU3, NEXN, NFKBIA, NFKBIZ, NFU1, NHSL2, NIBAN1, NIBAN2, NID1, NINJ2, NIPSNAP3B, NKD2, NKIRAS1, NKX2-5, NLGN4X, NME1, NNMT, NNT, NOAZFP, NOL7, NOS3, NOTCH2, NOX4, NPC1, NPPA, NPPB, NPR3, NPTX2, NR4A3, NRARP, NRAS, NSD1, NT5C2, NT5DC1, NTHL1, NUAK1, NUDT17, NUDT4, NUDT9, NUMA1, NUP188, NUP214, NUP62CL, NUPR1, OBSCN, OCIAD1, OGFRL1, OLA1, OLFML2A, OMA1, OMD, OPA1, ORAI3, ORMDL3, OSBPL2, OSGIN1, OSMR, OSR1, OTUD1, OTUD5, OXCT1, OXCT2, P3H2, P3H3, PACRG, PACS1, PAFAH2, PAG1, PAIP2B, PAK1IP1, PALM, PANK3, PAPSS1, PAQR9, PARM1, PARVA, PCCA, PCDH12, PCMT1, PCNX3, PDCD1, PDCD5, PDE3A, PDE4D, PDE5A, PDE7A, PDGFRA, PDGFRB, PDGFRL, PDHA1, PDHB, PDK4, PDLIM5, PDSS1, PDSS2, PEBP1, PEBP4, PECAM1, PENK, PES1, PFKL, PFKM, PGAM2, PGAP1, PGS1, PHACTR1, PHF21A, PHGDH, PHKA2, PHLDB1, PHLDB2, PI4K2A, PIAS2, PIAS3, PICALM, PID1, PIGG, PIK3CA, PIK3CG, PIK3IP1, PIM1, PKD1L2, PKD2, PKIG, PLA2G15, PLA2G2A, PLA2G4C, PLA2R1, PLAU, PLCE1, PLEK, PLEKHA4, PLEKHA7, PLEKHB1, PLEKHF1, PLEKHG2, PLEKHH1, PLEKHH2, PLEKHM1, PLIN2, PLIN3, PLK2, PLN, PLPP1, PLTP, PLVAP, PLXDC1, PLXDC2, PLXNA2, PLXNB2, PMM2, PMPCB, PMVK, PNKD, POFUT4, POGLUT1, POLR2A, POLR3B, POPDC2, POSTN, POU5F1, PPFIA4, PPID, PPIL1, PPM1D, PPM1F, PPP1R14B, PPP1R1A, PPP1R1C, PPP1R3C, PPP1R9B, PPP2CA, PPP2R2A, PPP2R3B, PPP2R5A, PPP2R5C, PRDX6, PRELP, PREX2, PRF1, PRICKLE1, PRICKLE2, PRKAG2, PRKCD, PRKCH, PRKCQ, PRKRA, PROM1, PRORP, PROS1, PROX1, PRR16, PRRX1, PSMA3, PSMC2, PTDSS1, PTDSS2, PTGR2, PTGR3, PTH1R, PTPN1, PTPN11, PTPN14, PTPN21, PTPN3, PTPN9, PTPRA, PTPRD, PTPRE, PTPRR, PURB, PVR, PWWP3B, PXDN, PXDNL, PXMP2, PXN, PYGB, QDPR, QPCT, R3HDM2, RAB11FIP3, RAB11FIP5, RAB15, RAB35, RAB3A, RAB5C, RAB6B, RAB9B, RABAC1, RABGAP1, RABGAP1L, RAC2, RAD21, RAF1, RAI2, RALA, RALGPS2, RAMP1, RANBP3L, RANGAP1, RAP1GAP, RAP2A, RAPGEF1, RARRES1, RASD1, RASL11B, RAVER2, RBM20, RBM24, RBM28, RBM3, RBM33, RBMS2, RBMS3, RBPMS, RDH10, RDH5, RECK, REEP5, RELA, RERG, RETN, RFK, RGL1, RGMA, RGN, RGS1, RGS2, RGS3, RGS4, RGS6, RGS9BP, RHBDD1, RHOA, RHOBTB1, RHOQ, RHOT1, RIC8B, RIDA, RILP, RIN2, RIT1, RMI1, RNASE1, RNASE2, RNASEH1, RNF146, RNF152, RNF214, RNF4, ROGDI, ROR1, RRAS, RRBP1, RSAD1, RTL8C, RTN3, RTN4, RTN4IP1, RUBCN, RUNX2, RUSC2, RWDD1, RYR2, S100A10, S100A11, S100A12, S100A13, S100A3, S100A8, S100A9, S1PR3, SAE1, SAMD10, SAMD12, SAMD4A, SAP18, SAR1B, SASH1, SAT1, SCAMP3, SCD, SCN10A, SCN2B, SCN5A, SCO1, SCO2, SCOC, SCP2, SCRN1, SCUBE2, SCUBE3, SDF2L1, SDHA, SDHAF3, SDHD, SDSL, SEC16A, SEC23B, SEC31A, SEC61A1, SELENBP1, SELENOS, SEMA4B, SERINC3, SERPINA3, SERPINA5, SERPINB1, SERPINE1, SERPINE2, SERPINF1, SERPINH1, SERTAD1, SERTAD4, SETD1B, SETD7, SEZ6L, SFRP1, SFRP4, SFT2D2, SGCA, SGCD, SGCG, SGIP1, SGK1, SGPL1, SGPP2, SGTB, SH3BGRL3, SH3BP5L, SH3D19, SH3GL2, SH3KBP1, SH3PXD2A, SH3RF1, SH3RF2, SH3RF3, SHB, SHC1, SHISA2, SHMT2, SHOC2, SIAE, SIDT2, SIN3A, SIPA1L1, SIRPA, SKI, SKIL, SLA, SLC12A4, SLC12A9, SLC15A3, SLC16A1, SLC16A3, SLC16A9, SLC17A5, SLC22A5, SLC25A20, SLC25A3, SLC25A4, SLC29A2, SLC2A1, SLC2A12, SLC2A3, SLC30A1, SLC30A2, SLC30A3, SLC35F1, SLC38A1, SLC38A2, SLC39A1, SLC39A10, SLC39A9, SLC44A1, SLC44A2, SLC47A1, SLC4A3, SLC4A5, SLC52A2, SLC5A1, SLC75A1, SLC7A1, SLC7A5, SLC7A7, SLC8A1, SLC9A6, SLC9D1, SLCO2A1, SLCO2B1, SLCO4A1, SLIT2, SLITRK4, SLMAP, SMAD3, SMAP2, SMARCA1, SMARCA4, SMARCC2, SMC1A, SMCR8, SMG6, SMOC2, SMPD1, SMTNL2, SMURF1, SMURF2, SMYD1, SMYD2, SNAPC2, SNCA, SNCAIP, SNED1, SNN, SNRK, SNRPB, SNTB1, SNX1, SNX29, SNX8, SOCS1, SOCS2, SORBS1, SORBS2, SORCS1, SORT1, SOS1, SOX15, SOX18, SOX4, SOX7, SP1, SPAG7, SPARC, SPATA17, SPECC1, SPECC1L, SPEN, SPG7, SPOCK1, SPP1, SPPL2A, SPRED2, SPRY4, SPRYD3, SPSB1, SPTAN1, SPTBN1, SPTLC2, SRGAP1, SRGN, SRPRB, SRRM4, SSPN, ST3GAL2, ST6GALNAC6, ST8SIA2, ST8SIA5, STAM, STARD13, STARD7, STARD9, STAT3, STAT5B, STAU2, STEAP2, STK38L, STRADB, STX2, STX6, STXBP6, SUCLA2, SUCLG1, SUCNR1, SULF1, SULF2, SUMF1, SUOX, SUPT5H, SUPT6H, SURF1, SUSD2, SVIL, SWAP70, SYNJ2, SYNPO, SYNPO2L, SYT11, SYT17, SYTL5, TAF15, TAF9, TAMALIN, TAP1, TARS1, TARS3, TATDN3, TAX1BP1, TBC1D16, TBC1D17, TBC1D20, TBC1D2B, TBC1D9, TBCC, TBX5, TBXAS1, TCAP, TCEA3, TCP1, TCP11L1, TDRD9, TEAD4, TENT5B, TERF2, TES, TESC, TFRC, TGFB1, TGFB2, TGFB3, TGFBR3, TGOLN2, THBS1, THBS4, THEM4, THOC7, THSD7A, THY1, TIFA, TIMM50, TIMP1, TIMP2, TIMP4, TIPARP, TIPE3, TJP1, TKT, TKTL1, TLCD4, TLE3, TLE4, TLL2, TLN1, TLNRD1, TM2D3, TM7SF2, TMBIM1, TMED3, TMED9, TMEM116, TMEM120A, TMEM126A, TMEM126B, TMEM140, TMEM158, TMEM184B, TMEM205, TMEM26, TMEM38B, TMEM41B, TMEM63B, TMEM65, TMEM67, TMEM69, TMEM70, TMEM71, TMEM74, TMEM9B, TMT1B, TNC, TNFRSF11B, TNFRSF19, TNFRSF1A, TNIP1, TNNC1, TNNI2, TNNI3, TNNI3K, TNNT1, TNNT2, TNNT3, TNS3, TOMM40, TOR1AIP1, TP53, TP53BP2, TPD52L1, TPM1, TPM3, TPPP3, TPRG1L, TPRKB, TRAF7, TRAFD1, TRAK2, TRIB1, TRIM27, TRIM35, TRIM41, TRIM44, TRIM63, TRIM8, TRIO, TRMT5, TRMU, TRPM7, TSFM, TSLIG3A, TSLP, TSPAN32, TSPAN5, TSPAN7, TSPYL2, TST, TTC23, TTC28, TTF2, TTLL11, TTLL7, TTN, TTYH2, TUBA1A, TUBA1B, TUBA1C, TUBA3C, TUBA3D, TUBA3E, TUBB, TUBB4B, TUBB6, TULP4, TXNRD1, TYROBP, TYRP1, UBA2, UBASH3B, UBE2H, UBE2Q2, UBQLN2, UBR5, UBTF, UCHL1, UCHL5, UCK1, UCK2, ULK1, ULK2, UNC13B, UNC5B, UPF1, UQCRB, UQCRC1, UQCRFS1, USP10, USP14, USP22, USP34, USP46, USP53, UTP11, VAMP3, VAMP8, VANGL1, VASH1, VAT1L, VBP1, VCL, VDAC1, VDAC2, VDAC3, VEGFD, VIRMA, VPS26C, VPS33A, VPS41, VSIG4, VSNL1, VWC2, VWF, WARS1, WAS, WBP11, WDFY3, WEE1, WIPF1, WIPF3, WIPI1, WNK2, WTIP, WWC1, WWP2, WWTR1, XBP1, XIRP1, XIRP2, XPO4, XPO6, XPO7, XRCC6, YAP1, YEATS2, YKT6, YPEL1, YPEL2, YPEL3, YWHAG, YWHAH, YWHAQ, ZBTB43, ZBTB47, ZC3H12A, ZC3H4, ZC3HC1, ZCCHC14, ZDHHC3, ZDHHC9, ZEB1, ZFAND2A, ZFHX3, ZFP1, ZFP36, ZKSCAN1, ZMIZ1, ZMPSTE24, ZMYND11, ZNF189, ZNF317, ZNF354C, ZNF384, ZNF415, ZNF423, ZNF528, ZNF532, ZNF609, ZNF618, ZNF621, ZNF623, ZNF639, ZNF641, ZNF646, ZNF704, ZNF778, ZNF787, ZNF79, ZNFX1, ZSCAN20, ZYX
